Paper: PMC10308640
Gene lists read by software from the paper's tables and supplementary files (Rummagene). Names were converted to human gene symbols, whatever the organism studied; row order is not kept.

Column: 12885_2023_11032_MOESM4_ESM.docx-0-A2M
Caption: from the KEGG database (https://www.genome.jp/kegg/), encompassing both Platelet activation and complement and coagulation cascades [2**1**]  Additional file 4: Supplementary Table 1. More details on 203 coagulation-related genes. Supplementary Table 2. the GO enrichment analysis of 31 hub genes. Supplementary Table 3. the KEGG pathways analysis of 31 hub genes. Supplementary Table 4. Full names and functions in the hub genes. Supplementary Table 5. the results of lasso analysis
Genes (20): F2RL3, CR1L, LCP2, C8G, MBL2, PTGIR, ADCY8, PLCB1, P2RY1, PIK3R6, SERPINA5, ITGAX, VSIG4, FGB, PRKACA, STIM1, GP1BB, C4A, CFHR3, BDKRB2

Column: 12885_2023_11032_MOESM4_ESM.docx-0-ACTB
Genes (20): VTN, C4B, ADCY9, C9, PTGS1, FGG, CFHR4, LYN, SERPINB2, GP5, ITGB1, P2RY12, SYK, BTK, PRKACB, CR2, MYL12A, PLCB2, PLA2G4A, F3

Column: 12885_2023_11032_MOESM4_ESM.docx-0-ACTG1
Genes (20): SERPINC1, VWF, MAPK1, TBXA2R, F10, C4BPA, PRKACG, FYN, RAP1A, F5, PIK3CA, AKT1, ITGB2, GP6, MYL12B, CFHR5, C1QA, CD46, PLA2G4B, PLCB3

Column: 12885_2023_11032_MOESM4_ESM.docx-0-ADCY1
Genes (19): MYLK, F7, TBXAS1, MAPK11, C1QB, GP9, F11, ITGB3, CD55, GNA13, RAP1B, AKT2, CFI, PRKCI, SERPIND1, PIK3CB, PLA2G4C, PLCB4, C4BPB

Column: 12885_2023_11032_MOESM4_ESM.docx-0-ADCY2
Genes (19): PLA2G4D, MAPK12, RASGRP1, PRKCZ, ITPR1, CD59, F8, C5, AKT3, SERPINE1, PLCG2, TFPI, CLU, MYLK2, GUCY1A1, PIK3CD, F12, C1QC, GNAI1

Column: 12885_2023_11032_MOESM4_ESM.docx-0-ADCY3
Genes (19): F13A1, APBB1IP, ITPR2, GUCY1A2, RASGRP2, PIK3CG, GNAI2, COL1A1, MYLK3, PRKG1, CFB, C1R, MAPK13, C5AR1, THBD, PLG, PLA2G4E, F9, SERPINE2

Column: 12885_2023_11032_MOESM4_ESM.docx-0-ADCY4
Genes (19): F13B, PPP1CA, FCER1G, RHOA, MYLK4, PLA2G4F, GUCY1B1, ARHGAP35, ITPR3, COL1A2, GNAI3, C1S, C6, TLN1, PRKG2, SERPINF2, MAPK14, PIK3R1, CFD

Column: 12885_2023_11032_MOESM4_ESM.docx-0-ADCY5
Genes (19): GNAQ, C7, ITGA2, PPP1CB, FCGR2A, ROCK1, JMJD7-PLA2G4B, COL3A1, TLN2, PROC, C2, PIK3R2, MAPK3, ARHGEF1, PLAT, SERPING1, CFH, F2, NOS3

Column: 12885_2023_11032_MOESM4_ESM.docx-0-ADCY6
Genes (19): C3, SNAP23, ITGA2B, CFHR1, GNAS, PLAU, FERMT3, CPB2, ARHGEF12, ORAI1, PIK3R3, MASP1, KLKB1, VAMP8, PPP1CC, PROCR, C8A, ROCK2, F2R

Column: 12885_2023_11032_MOESM4_ESM.docx-0-ADCY7
Genes (19): PROS1, MASP2, F2RL2, FGA, SRC, ITGAM, SERPINA1, C8B, CR1, C3AR1, PPP1R12A, PIK3R5, BDKRB1, VASP, KNG1, PLAUR, GP1BA, P2RX1, CFHR2

Column: 12885_2023_11032_MOESM4_ESM.docx-0-ADCY8
Genes (19): C4A, P2RY1, GP1BB, C8G, F2RL3, LCP2, MBL2, PRKACA, STIM1, BDKRB2, PIK3R6, PLCB1, SERPINA5, FGB, CR1L, CFHR3, ITGAX, VSIG4, PTGIR

Column: 12885_2023_11032_MOESM4_ESM.docx-3-Gene_symbol; 12885_2023_11032_MOESM4_ESM.docx-4-Gene
Genes (9): MYL12B, F5, RAP1B, PRKCI, ITGA2, PLAU, GNAS, CFB, SERPINB2
